Paper: PMC8024778 (part 3 of 4)
Source: Rummagene, which extracts columns of genes from supplementary tables. Genes are given as human symbols even where the study used another organism, and not in the table's order.

Column: iovs-62-4-1_s012.xlsx-TGFB_TNFA_overlap_20ng-2000-2017_QIAGEN_All_rights_reserved
Caption: Details about the primary antibodies and the dilutions that were used are given in **Supplementary Table S2**  Supplement 12
Genes (1361): SIRT6 NCR2 YAP1 ZGPAT SP3 PRLH POU2F1 NFATC3 PLCG1 PTGES3 MTSS1 KMT2A EZH2 ZEB1 WNT7B TNF KLF6 HMGA2 CD14 SLC13A1 STAT4 TSC22D1 WASF1 ADAMTS5 GNA12 IL11 CREBBP PTGER2 NEK6 PIM1 STRAP EIF3I C3 CSF1R APBB1 PER2 AKT2 RHOA EPAS1 PTPA IPMK SOCS5 GRN F10 TIA1 PIK3R1 TREM2 MAFG BRCA1 S100A12 GRIP1 TSLP TMSB4X GAST FLI1 CHRM1 INHBB ERN1 PPP1R15A CEBPB IL33R ZNF382 PTP4A3 USP36 S100A8 SNAI1 PLAU IRF1 CDKN1B TNFRSF14 FABP4 NOD2 PLAT DYNLRB1 REV1 MAP7 JUNB ADORA2B MAPK13 GAL3ST1 TNFSF10 NOX1 HOXA9 PLAG1 CYP27B1 P2RX7 ADIPOR1 PTAFR SMAD7 PTPN6 HGF TAS1R3 PTH MMP9 NOX4 USF1 ZBED6 LRP6 PRTN3 MARCO GRHL2 TGFBR1 GLI2 MAP3K11 KLF5 PBK PLCG2 CHI3L1 CTR9 PRKAA2 BCAN TWIST1 JUN PPARGC1A INHA HNRNPA1 AIF1 PRL FFAR4 ACSL4 FGF21 CDKN1A MAP3K3 CYP2R1 RTN4 KLF14 CCNT1 NFIL3 NME2 GAK SRA1 GNA13 MYCN SOX4 C3AR1 WWOX GABBR1 EDN2 ING2 ZBTB7A IFNG CNMD SMO SLC2A1 SIN3A PRKD1 LTA GDF2 CD36 BCAS3 PRDX6 TERT UFD1 SPARC FANCC SCD CCN5 PDGFB MED7 SHC1 PYCARD GNB1 ETS1 BPIFA1 TPM3 GMFG BTK HDAC6 GATA1 IGF2 CLU KIT AREG TAF4B ATM FEV TPSD1 FMR1 IL1RAP HOXA13 IRF3 IL1RAPL1 CALCA ZBTB16 PRKN F2 S1PR2 TAB1 LIF RPL21 GDF9 MYC CSDE1 LYL1 INSR PRKCD RPS20 CD9 OTX1 MXI1 HAMP ITIH4 FOXO3 GPNMB SHH LPL PIM3 FGF1 TNFSF13B JAG1 PIN1 PBX2 FOXG1 SPDEF TRPV1 NEUROG1 IL3 CDK5R1 IL9R THEM4 PRNP HFE FGFR4 MGAT5 THRA CTSK FASN RPLP2 TNFRSF1B BMP4 ENO1 SYVN1 KAT6B CD40 GNA14 CUZD1 LONP1 ORMDL3 SP1 RELB EBF1 CIP2A PPRC1 PLXND1 TLR1 WT1 MKNK1 ITGA5 RLN2 NELFB CEACAM1 VPS25 PLCL1 TNFRSF1A BTRC TLR4 TFAP4 BMP2 SOS1 TGIF1 PDE3B MAP2K6 MACROH2A1 PLCL2 BPI EGF NCOA1 NFKBIE PGR ADA HNRNPA2B1 CBX3 FZD8 ZNF410 NR4A3 TXN BMP6 AQP11 FBXO42 PAX6 ADCYAP1 BDNF RAMAC APP NPSR1 IMPACT VIP F3 IGFBP2 PRKAG3 STX2 COL17A1 PPP2R3A NRG1 IL36G VAX2 RARB CD38 SERPINA4 MMP14 MSR1 DDR1 MFAP2 CLEC7A CCL15 ITGA2 MUC2 CDH4 ZFP36 ATG7 TCF3 SART1 FN1 IRF6 RBM14 PDX1 FOXA1 HOXB7 E2F1 APOE YES1 ARNT SMAD1 NGF L3MBTL1 DAXX RUNX3 THBS1 PPP2R5A FOXO4 MYB FPR2 PPARG PRDM1 POU2F2 TBC1D23 ACP1 SPTAN1 ESR1 RSL1D1 TF RXRA PLA2G2F SGPP2 OTX2 PARP1 HNF1B DVL1 RASSF1 PTX3 SNW1 GBX2 TRIM28 SBDS GNAQ PPM1L SMAD2 DUSP2 ERBB2 JAK1 PRKAA1 PLA2G1B GDF15 NSMCE3 AGXT ALOX5 SUMO2 TDO2 SIGLEC9 VEGFA IGFBP7 TNFRSF12A MAP2K4 ADAM17 VAV1 ELK4 KCNJ6 NR3C2 TXNDC2 BTG3 JUND DRD2 NFKBIB TAC4 PRDX2 TMPRSS4 SALL1 CLDN2 TNPO2 FGF7 SLC25A5 MBP CD86 FURIN TTC7A SRF NFYC CYSLTR2 NFE2L3 E2F2 C5 IL36A TXNIP IL19 HMGA1 PSEN1 XIAP ACTN4 CDKN3 LHX2 PRKCI LY6E WNT5A ECSIT IL36RN PLAA SOX1 TFAP2C RAC1 SERTAD2 FOXQ1 BICC1 CFLAR AMBP ITGA4 STK16 SIRT1 ELN CRIP2 MAPK9 CSNK2B ZNF580 GBP1 NFATC1 PADI2 ZNF217 CHMP6 GSTZ1 OGA PRKCA MMP2 PLD2 TRADD MLLT3 SMAD4 ENG HNRNPK NPLOC4 MMP1 HOXA10 SFTPA2 RLIM ADCY7 RCOR1 LTB4R2 DUSP5 TANK CDKN2A CXCL13 IGFBP5 ITGB6 BMPR1A KLF10 AGT ADAM15 PRKCZ C5AR1 PLG TREM1 DUSP1 ZMPSTE24 SCARB1 IL1RN EREG RELA GPR32 TICAM1 VTN TGFB3 HSPB8 MTOR OAS1 GPBP1 IFNAR1 SLAMF1 STAM GPC3 IRAK1 SLC25A33 EED TBK1 PPIF SUZ12 IL7 CDC73 LCN2 GDF10 IL1B RBMS3 LGALS3 SH3GLB2 LGALS1 IL6R GNRH1 FST RHOB IL18RAP SLCO1C1 AHI1 RNF111 ACVR1B IKBKE HBEGF PIK3CA ITGA6 AFP ADRA1A TLR2 FXYD5 NKX2-3 PROK1 OSTN PAX3 AKAP10 INS ARRB1 TOLLIP NCOA3 CEBPD MAPK11 STK11 CRTC1 GCG HMOX1 FKRP SPP1 NEDD9 MED1 SFTPA1 BMX IL4 LBP AR ATF4 MIF HIF1A DUSP4 TAC1 CCL21 CNBP PIM2 PAF1 EDN3 INHBA IL17RA SETDB1 STAT6 PARD3 HSPG2 MAPK10 E2F3 FBN1 RARG SOCS1 NAMPT MYOC FGF8 KDM5B RPSA CTTN WIF1 NDRG1 PRDM2 KNG1 TAF4 KITLG NKX3-1 PLCE1 ATIC IL32 FBLIM1 F2R BRD2 TCF4 TNFRSF25 OSM CLEC5A KAT5 PGF ZYX TFE3 EIF2AK3 HSPA5 EPHB4 MAPKAPK2 RUNX1 STAP2 DEGS1 PKM SERPINF1 GAB2 MSTN DLK1 NFE2L2 ITGB2 ADRA1D SPTLC2 EHF SQSTM1 HPSE BRMS1 TRIM33 APC IRS1 FCGR2A TNFSF12 SOCS3 S1PR1 PDK4 LEP SERPINA1 EPHB1 FCER1G HDAC2 SMARCA4 IL17A RANBP9 SMPD1 COL4A3 BGN HDAC1 MEMO1 NFKB2 EOMES PTGER1 RETN YWHAZ HDAC4 TGFB2 GET1 CAVIN1 CDC45 PML ADORA2A PPP2R5C TFR2 THY1 S100A9 ASXL1 IL1R1 IL1R2 LTBR CDK9 POU5F1 RUNX2 ARNT2 TGFB1 CRP HRAS OPRM1 POMC KMT5A TMEM9B CNR1 HIF3A IL10 PIAS4 FOXA3 DNAJA3 MAFF FSHB SHANK3 PRC1 PDGFD ANXA1 IL25 CXCR4 MAPK3 FYN SOX3 PSMB9 CHD4 HS6ST2 HTT NDFIP1 CDK1 ID1 PTGER4 TNFAIP3 TRAF2 VCAN NFYA ZFYVE16 DGKH KIF3A IGF1 PLCD4 TYROBP CDK5 ADRB3 BTC GBA1 FOXL2 SMAD6 IL36B CITED2 ITGAM MAPT HTRA1 MAP2K7 FOXF1 PDLIM2 VRK2 IRF2 TAF9 NPPB IGK ALB PTGS1 HBB ANGPT1 XRCC5 C1QA A4GALT SENP5 SMAD3 IL9 PTN PIAS2 DACH1 NDN POLR2A CEBPG HLX TNC ADRA1B LTBP4 IKBKG PTGES CIDEC SOD2 CGA CDK7 SLC2A12 ZNF224 NR1H2 BMPR2 TGFA EGLN1 BSG ARHGDIB BSCL2 TCF7L2 TPST1 IL5 PKD1 CCL11 PELI1 ZNF300 CARM1 MOS CSF3 ABCC5 CDH1 MYOCD FBXW7 ERBB3 TRAF1 NFKB1 RAX RIPK1 GRAMD4 PIK3C2A ABL1 NPM1 PRKCQ HSPB6 ARRB2 SOX2 BAG1 WDTC1 XDH TAL1 MC1R CBR1 FSTL1 GLI1 LEPR COMMD1 LRPAP1 PLA2G4A WASHC1 SERPINE1 PACSIN2 GPX4 TP63 TRAF6 ATP9A AFAP1L2 MSC PNPT1 FGF4 DDB2 TFAP2A CKS1B MITF TNFSF9 PFKFB3 LRRC4C TUT4 CPEB1 FGFR1 NHERF1 NAA10 DDT SGPP1 LY96 MECOM PROS1 S100A6 RARA PTGS2 PDCD4 GNAI3 CCL3 ITGAV HSP90AA1 JAK2 NUCB2 ENC1 KIF26B SENP6 NCK2 CELA1 ADGRG1 GSTM1 VHL NFIB TFDP1 HDC CREB1 MAVS E2F5 ABCB4 KCNJ5 SLC9A6 TP53 OPN4 PPP2CA STAM2 PSMD10 MYBL2 GNAT1 SLC22A3 IFNLR1 IL17C STAMBP LEF1 PPP3CA AHSG HDAC3 P2RY2 PLD1 VANGL2 CREM UCP1 EPHX2 PRKD2 CCN1 ERG NFKBIA ST14 FAS ELK1 RET EIF4E EDNRB IL11RA MAPK12 ESR2 PSG1 ATF3 NF1 IL4I1 ARAP1 UCN2 ZMIZ1 FGF2 MED21 ITGB1 BIRC3 ITGA3 TYRP1 IL15 FOXO1 KPNB1 RAMP1 BCL3 GPC1 MAPK1 AKT1 GLRX TYRO3 RHO IL36R HLTF NTRK2 DCN S100A10 EGR1 SMAD5 CFTR CXCL8 IRAK4 REL TRA2B VCP DOCK8 TIMP3 GLIPR1 BMP15 ASH1L ASXL2 CCN2 ADIPOQ BRD4 SPON2 F2RL1 ACOD1 PLIN5 EDN1 MAP2K3 CHD7 IL13 EGFR NCAM1 PRCC NKX2-1 IL27 LILRA2 BIRC2 CSK A2M IRAK1BP1 TBXT MVP FLCN IL2 SRSF3 ACSL5 IL6 TLR5 NOS2 TLR9 LAMA3 RETNLB PELP1 FH MED25 CLOCK AGTR1 SOX9 HOXC6 HIC1 DMD KCNJ9 TFEB IL33 DNMT3A EIF2AK2 HSPA6 OMG TGFBR2 FCN1 DLL4 LIPE RPS6KA5 IL18 ATP7A INPP5D LPA ID3 MYH9 SKI PAM S100A7 SUMO3 SND1 MECP2 GRID2 HOXA5 HTATIP2 ROCK2 SNCA TRIM21 HUNK FAT1 CSF2RB GRP TNFRSF11B NLRP12 CRH LPAR5 JUP RPL15 ST8SIA1 RIGI IKBKB WNT3A HOXA3 KLF4 LGALS4 IFNA2 TNFRSF6B NYX HSPA9 SIGLEC7 DPP3 UBE2I RBPJ CXCL12 IPO9 ZBTB14 LIMA1 SRC CCND1 TFEC CHUK UXT NOTCH1 TFF1 NUMBL CBX4 TRIM24 NOG IL1A FBXO32 HEY2 FCMR KCNIP3 MAPK14 TNFRSF18 CCL2 SATB1 PLP1 SUPT16H ANTXR1 BCL6 STUB1 GNA15 TNFRSF8 TNFSF11 MYH10 SSRP1 HMGB1 CYP4F2 TNS4 DEPDC1 AKIRIN2 EIF4E2 PCGF2 CNR2 FOXP3 NOX5 NOD1 COL18A1 STIM1 ZDHHC7 MFN2 TLR10 HSD11B1 ANXA2 LPAR2 PELI2 HDAC10 NRF1 CENPX HOXB5 BMP10 CST5 TRAF3 HNF4A FADD SP4 TNFRSF10B ATP8A2 GPS2 PKNOX1 HOXB13 NOTCH3 CEACAM5 CRY1 HCK BCL2 KL RNF187 PRG3 SMARCA2 CTNNB1 POU4F1 NR5A2 BUD23 SREBF1 IRAK3 MET ATN1 SELPLG ADAM10 NR3C1 ZFP57 PIP5K1A TOX PRLR CYLD IFNB1 STK40 IL2RB BMP7 TLR7 PTEN ERVW-1 THPO FOS IFI16 NUPR1 CLCN5 EIF4EBP1 MAP3K1 CRY2 EZR TP73 UCN3 DICER1 RPS6KA3 XRN2 RCAN1 SYK HS6ST1 LAT2 TIRAP WWP2 FNDC5 RPA2 HCAR2 CSF2 SASH1 LHX1 PROC SMARCD1 NREP CCL5 OVGP1 MAP2K2 PAX4 CAMP TSC22D3 GMNN CYBA EN1 CEBPA CAMK4 TRIM71 JAG2 RBMS1 RSPO3 SEMA4A DGCR8 SMARCE1 ATF2 IRX5 IRF4 BRAF CD28 ACE2 PLA2G2A MUC1 HOXB4 IL17F POR TRIM38 CP MEP1A IL7R WNT1 PLAUR ELF3 NR1I3 IL22RA1 TNFSF14 ACVRL1 ITGB4 KRAS RB1 BMPR1B H3C14 ADAM19 RALA NRTN MAP3K7 HOXD3 MAP2K1 CD44 CTBP1 CCL1 FASLG MYD88 CAT TCHP ID2 SOAT1 SIRPA SAMSN1 PRKCE CDK11B SLC9A1 BCL10 TGM2 ETV5 CSF1 EP300 AHR ACKR1 HNRNPU F7 IRAK2 ING4 CD24 NOSIP PPBP RNASEH2A ADAM12 MMP8 TLR3 PLA2G5 TAF7L MYOD1 RPRD1B FGFR2 LPAR3 CRADD ITGB3 ETV3 ELAVL2 ZNF613 ERBB4 GFI1 MPL LY6K SPIB AIMP1 UHMK1 RB1CC1 ABCC8 SS18 SELP MXD4 LAMA1 SIGIRR NRAS MAPK8 TNFAIP8 TNIP3 FOSL1 PRDM16 AVP CASP10 IL6ST IL18BP GNB3 SELENOS MGAT3 RBCK1 LYN GRB2 GH1 LIPG GSK3B GAPDH SH2D3C CACNA1A PRKCB PSMB8 MAPK7 PTHLH ZC3H12A PSMB10 STAT3 TET2 PF4 CD40LG STAT1 SPHK1 ERC1 NCKAP1L MAP3K20 ELANE NCF4 MAZ RAF1 DUOX1 TEK FOXM1 NRN1 STAT2 ENPP2 ISL1 CD3E PTPRJ MEOX2 AMD1 GAS6 CNGA2 CBL RIPK2 MTPN FGFR3 TLR8 ADORA3 ENTPD1 KLF2 SDCBP ATF6 SAMD4B MAP3K14 ADAMTS9 PAX7 VIM WWTR1 FABP5 DDIT3 NT5E NFATC2 MAP3K8 LRP1 SH3KBP1 IL10RA SMURF2 CACNA1C NSD2 LPAR1 TYMP RAPGEF1 AGER HSPB3 FPR1 PDPK1 TFRC SPHK2 PRDM5 DHX9 MMP12 NR4A2 IL26 ANGPT2 GAB1 HSPB2 LPIN2 CTSB PRKRA EDNRA KSR2

Column: iovs-62-4-1_s012.xlsx-TGFB_TNFA_overlap_40ng-Unnamed_0
Caption: Details about the primary antibodies and the dilutions that were used are given in **Supplementary Table S2**  Supplement 12
Genes (1478): SYNCRIP POU4F1 GAL3ST1 NKX2-1 SPTLC2 RUBCN ZNF217 RPL11 EGF NFATC3 HCAR2 TRIM33 PACSIN2 CD14 TOLLIP TMEM9B ADRA1A CDK7 SELE PIM2 DVL1 PILRA TIRAP LIMA1 SND1 TAC1 RPS6KA4 TNFAIP3 FABP4 RBMS1 GDNF SMARCD3 SERPINE1 CRTC1 GRIP1 CTSB TFAP2C MAPK10 PTGS1 PSMD10 TFAP2A SOAT1 TACR1 HOXA5 HIC1 LGALS4 PRDX6 APOA1 ARRB2 NLRC3 NFKB1 TFEC ITGB6 CHD4 DUSP5 SERPIND1 UHMK1 TSC2 PRKRA KCNE3 ABCC5 IGF2 FPR2 SAMD4B STAG1 IFNG ADORA2B ENTPD1 FSHB SNW1 RB1 NUPR1 CYP2R1 GFRA2 HOXA10 TFAP4 NRN1 IFIT2 PTGER1 LGR4 NFYA MAPT SLC40A1 HNF1B ATF2 ITGA3 ADRA1B BACH1 MAPK14 FAS NELFB IL18 WIF1 NLRX1 LRRC4C PLG IL15 NTRK2 IL9 SMAD6 ENPP2 SLC2A12 PRLR ITGAV GNG2 TNFSF14 SAMD4A IL5 TBC1D23 MSTN MAPKAPK2 SRF ANKRD42 PRG3 RAX MECP2 HDAC6 CDK9 CITED2 PTCH2 SOCS5 ILK POLR2A TNFRSF10B WWOX E2F3 CLCN3 PIAS4 CEBPD SHC1 IL1A DNAJA3 PIK3C2A CUZD1 TNFRSF1B ADIPOQ ALB TICAM2 TBK1 NSD2 PIM1 CRH KPNB1 FLT4 LRP6 KSR2 MAP7 WNT3A VHL SP1 PRC1 ATF6 SUMO3 PDK4 PIAS2 EPHX2 CHRM1 OGG1 EGFR ICAM1 TNFSF12 ARHGAP26 LBP CXCL10 TPM2 DNMT1 NT5E PLA2G4A MIF IL36A BPIFA1 ROR1 KAT6B OSTN NOX1 FBN1 REL IL17RA PSMB9 PF4 SLC13A1 ZFP36 TFPI ATF4 ELF3 SYK C3 ST14 TFR2 PRKCB CCM2 ITGAX CARM1 ITGA1 PTPN11 TNF YWHAZ COL18A1 ZBTB14 HOXA9 CD3E PTX3 CXCL13 FOXO3 IKZF1 MAP2K7 GAPDH TNFRSF14 SBDS PSMB8 RHOJ ATF3 THEM4 IL1B KCNIP3 ANGPT2 PRDM2 DNMT3L THRA MMP2 STAT4 GSK3B TP73 FOXA1 BRMS1 HMOX1 RAB9A BPI IL19 ERN1 BIRC3 PTGES3 NFKB2 PRKN CAMP SEMA3A LPIN1 ZYX GNB1 LY6E PLN KRAS GDF2 CBL PLA2G10 NYX SERPINA4 RBL1 ETV5 MAFK H2AX IRAK4 TPM3 POU5F1 EBF1 MAP3K1 HIF1A EIF3I RHPN2 E2F1 IKBKG BCL10 RBM14 MFAP2 TLR9 AHR SULF1 NCOA4 NGF SATB1 BMX RNASEL NTN1 IL25 ANXA1 MC1R RETN RCC1 TCHP NCF4 TLR6 SMAD4 IL9R IL22 CPEB1 ADIPOR2 RPS15 GCG CD82 HBB PTH TGFBR1 NPC1 FBXW7 ERC1 MSR1 A2M GBX2 BIRC2 ERRFI1 GPS2 GATA1 CAVIN1 OVGP1 THY1 ICMT ASH1L SIN3B ATP8A2 ADCYAP1 JAM2 MAPK9 GLI2 SFN TRAF2 FEZF1 MYBL2 EFNA4 ANTXR1 DYSF PTGIR REV1 MAPK3 IKBKE IL3 NFATC2 RCAN1 RET STK40 PPM1L ANXA2 HDAC2 PAX3 TFEB PKNOX1 MAP2K2 TAF9 NFIB DGKH SOX9 HDAC10 FCER1G PHB2 SIGLEC9 IPMK PROK2 FOXP3 MST1 HSD11B1 RELB TNFSF10 HOXD10 ASCL1 RUNX1 FURIN OTX2 LCN2 MYOC AMBP TYMP MAP3K7 COLQ MTOR SOX3 IL18BP JUND LAT2 HSPB6 HOXC6 HSP90AA1 SGPP2 HSPA6 CREM NFKBIA TMPRSS4 IL6 TANK ITGB4 CDX2 FAT1 SNAI2 BTK SGPP1 MEP1A NR4A1 CDH4 CREBBP SRSF3 LTBP1 F12 TFRC BTRC RAB7B IRF6 CSF3 IRS2 PIK3R1 BRCA1 HFE HUNK A4GALT GNAI3 TNFRSF1A AIMP1 GAST ZNF652 ITGB3 CHRNA7 HS6ST1 SMARCE1 ABCA1 AIF1 MPZ NOX5 PKP2 ACTN4 GRHL2 SLC2A1 ELF5 ACOD1 IDH1 CR1L SCUBE3 RPL15 TREM2 CD44 CXCL12 PRKD2 KDM5B KIT MYB BAX ITGA5 BMP7 GPR84 PLA2G2F PTN NR3C1 RHOB TCF7L2 HOXB13 MECOM ADIPOR1 EP300 LUM ERBB4 IFI16 LDLR LRP1 WWTR1 PELI2 SLC25A5 TF NFYB LIPG CLK1 RSL1D1 HAMP EIF2AK4 LPL ACKR3 SH3KBP1 ZNF580 ATM CSF2 PELP1 EHD4 DTX1 TBX2 DKK1 TNFRSF12A CRY2 NPSR1 PLD2 MYD88 DRD2 SPTAN1 COL17A1 MEMO1 AKIRIN2 BCL2L11 SKIL EREG CD5 FLCN MSC HTATIP2 RPS6KB1 YBX1 INSIG1 CTF1 PTGS2 IL36RN SCD USF2 SHH EFNA5 TRIM71 ADAM15 EDN2 TNFSF11 KLF10 FOXF1 PPIF HNRNPA2B1 MAPK12 CEBPB CIP2A TLR7 TIA1 ARF6 CCL2 PIP5K1A TRIM21 RSPO3 PYCARD SERPINB7 CCL5 CYSLTR2 MLLT3 FOXO1 HSPB2 LYL1 DAPK1 WDTC1 PRNP CDC42BPB UCP1 VIP FLT3 SART1 LPIN2 NOG IGFBP2 SREBF2 NCOA2 CDKN1B NR1H2 PML CIDEC ZNF613 TGM2 RIPK1 SIM1 AKAP11 PPRC1 MAP2K6 PDLIM2 NR4A3 ABL1 SPIB ERVW-1 PFKFB3 CMA1 BDNF WNT7A DGCR8 PLAUR TBX5 NDP SPRY1 LY96 RARA KMT5B DMD PSMB10 NR1H3 CLU IL11RA HDAC1 CCND1 MPRIP FST APP PDGFD COL4A3 SQSTM1 CEACAM1 NAMPT SELL AGTR1 IL17C WNT1 MAPK1 MKNK1 SPARC LPAR1 GLI3 HLX KNG1 SOX4 IRF8 BSG NREP SERPINA1 JUNB RHOA ALOX5 PADI2 E2F5 RNF40 NEDD9 ADRB3 BGN THBD ATOH7 ENG ZMIZ1 S100A7 CLEC6A SIRT6 MOS CXCR4 SPHK1 SMPD1 EPN3 DNMT3B GSC CYP2J2 MARCO HOXB7 CLIC4 EHF MBD3 GAB1 MGAT3 IFNA2 RPL35A RNF187 AZGP1 KLKB1 FMR1 SOD2 FGFR4 BICC1 HDGF USP36 SNAI1 PELI1 ADAM10 SNCA SOD1 FASLG INSR PRKAG3 ZBTB7A F10 POR CLK4 FOXA2 RPSA BMP2 WASHC1 GNRH1 USF1 GAB2 TOX F2 BRD4 FOSB TAL1 XIAP SERPINA3 PTHLH IGFBP5 HEY2 CYLD MED25 GRAMD4 EDN1 PGR SSPN PPBP TLE1 FGG TNFSF13B SMAD2 TMSB4X ARAP1 IL1R2 HNRNPU SOCS1 NDRG1 GJC1 RORA RAG2 TRIM28 HNRNPK EHMT2 HDAC4 TGFA MGAT5 SUZ12 ERBB2 PLA2G5 HMGB1 MAP3K3 DCLK1 LEPR SPRY2 CDK6 MED7 CDKN1A JUN FOXF2 XBP1 SMAD7 HTT THBS1 AR PSG1 RARG HEYL PIWIL4 IL1R1 PLCE1 CHI3L1 PTPN6 F3 PNN SERPINF1 NAB2 FGFR2 IGF1 RLN2 GBA1 FGF8 MAP2K3 KAT5 KLK5 RAMP1 SENP7 STAT3 FCN1 CYP4F2 CD28 SMAD5 TNPO2 TWIST1 FYN THPO PIM3 VEGFA MTA1 PDE3B CDK5 INS RIPK2 NOS2 TRAF3 B3GNT2 PPP2R5C SLC16A3 NR3C2 TAC4 RAC1 ADCY7 GLRX EZR GMFG SCARB1 CEBPA RNF111 ELANE FGF18 MPL PLXND1 TRIM38 ELN TDO2 NRTN APOE POU2F2 LTBR GNA11 IL7 CLEC11A HGF CREB1 XDH TCF3 CD163 NEK6 CCNT1 GFI1 TXNIP DDB2 F2R S100A6 SIRT1 FGA IRAK1BP1 CACNA1C GNB2 LY6K EPAS1 COMMD1 IL10 CDKN3 TPSD1 TNFRSF25 SENP6 EDN3 PLA2G2A GRB2 LRPAP1 RB1CC1 FGF2 GNA13 PRLH TET2 ITGAM POU2F1 BMPR1B ZFP57 PTP4A3 ING4 PFKP SIN3A FGF21 IKBKB KLF2 ROCK2 CD9 MAP3K5 NFE2L3 HAS2 FOXL2 AQP4 CFTR MAP3K8 MEOX2 TCF4 CX3CL1 FFAR4 TYRP1 HABP2 MYOD1 SRC NR1I3 S100A10 FBXO42 KL SMARCA4 NRF1 GPX4 IL1RAP FXN IL27 RORC FGFR1 PPP1R15A PLAA ZUP1 ACSL4 HSPG2 NCK2 PRKCQ VCP DEGS1 OPN4 FGF4 SFRP5 SIX5 KDR C1QTNF1 CTR9 ADAM19 TRA2B NOD1 EIF4E HSPB3 FLI1 TBXT PPARGC1A ZC3H12A TP63 RIPK3 EFNA3 HNF4A ERBB3 FOXL1 NFE2L2 DDIT3 GPSM3 STK11 KMT2A TLR10 JAG2 KLF5 FOS RPS12 MMP9 IL17F NEUROG1 NCOA3 VCAN NDFIP1 SOCS6 SMPD2 SPDEF OSM PBX2 BRD2 ACVR1B CCL3 ATG7 MACROH2A1 DUSP1 TGFB1 IL4I1 MEFV WNT5A GNA15 NPPB MYH9 STUB1 TGFB2 MAX IL10RA KLF4 NSMCE3 ESR2 PIK3CA FN1 CDC73 MTA3 UCN2 UPF1 DPP3 PKD1 FOXM1 WT1 INHA RASSF1 FADD GNA12 HSPB8 IL36R RARB E2F2 MAPK7 EOMES PDCD4 ADORA2A CACNA1A P2RX7 ZBTB16 DDX5 PPP5C EDNRB HMGA2 PRDM1 MAP2K1 ISL1 HDAC3 LHX1 IFNAR1 TBXA2R GDF15 PIN1 NQO2 CYP2C8 NFATC1 PAM CDKN2B LTB4R2 ITGB2 FCGR1A SUPT16H FANCC RAPGEF1 SLCO1C1 ORMDL3 RPS18 NR1D1 EIF2AK3 C5 PLCD1 CHMP6 ATG16L1 PRDM16 TENM1 PTEN TRAF6 IL26 FGF7 ADRA1D PDX1 RPL12 S1PR1 MVP AREG THRB IGF1R NPLOC4 CLEC4D P2RY2 HTR7 FOXO4 TAB1 ARRB1 RUNX2 BCL2 KIF26B RIGI CCR2 TIMP3 PLD1 TGIF1 CLEC7A EDNRA IL33 HSPA9 BID TGFB3 CRADD MFN2 JAK2 PDPK1 POMC TAF4 CST5 SMAD3 KIF3A IRF1 BMP4 SIGLEC1 ZBED6 MAPK11 BMP6 C3AR1 PTGDR SFTPD GRP CXCL8 CNGA2 HOXA13 INHBA RTN4 FGF10 RUNX3 LAMA3 WWC1 DAGLA PLP1 XRN2 HTRA1 ALDH1A2 CYBA TRADD LEP GLI1 F2RL1 DDT CDH1 TYRO3 SDCBP CNR2 TFDP1 MTPN ETS1 TNFRSF8 YES1 TLR2 SELPLG ARNT RPL21 PARG PROC IL32 MXI1 MMP1 BCL6 FZD2 PDK2 PROK1 LIPE ZMPSTE24 STX11 RBM5 TNIP3 TRIM24 CLOCK PRKG1 HSPA5 MET C5AR1 HMGA1 S100A9 CLDN2 MBP KITLG GH1 MYH10 S100A8 KHSRP CRIP2 GPR68 SAMSN1 HOXD3 SMO TNFRSF18 IL13 BTC IL18RAP TICAM1 TAF7L PTPN1 PARD3 DMRT1 GRID2 PRKCA DEPDC1 STX2 AFAP1L2 FRMD6 GNAQ GDF9 PITX2 ANGPT1 PRKAA2 GAK GAS6 EFNA1 FH PTGER4 PPP2R3A STING1 RPS20 SLC9A1 NR5A2 NKX2-3 SMC3 NAA10 ADAM9 PILRB PAF1 PTAFR TNFRSF11B UFD1 SIGIRR F13A1 SDC4 CCN5 FSTL1 SOX1 ABCB4 NFKBIB DACH1 GLIPR1 BCL2L1 CD200 RELA PRCC GALP SPP1 CAT TXNDC2 YAP1 NOD2 SMAD1 CXCL6 MMP14 IRS1 MAVS ITGB1 IL2 FGFR3 DUSP4 VIM LGALS1 CDK5R1 CES1 POSTN GBP1 CD24 CHMP3 NOTCH3 LILRB3 APC CKS1B SOX2 IL7R INHBB FGF1 SMARCD1 FOXC2 AHSG KLF6 KCNIP2 GLIS2 STK16 PNPT1 NLRP12 EGLN1 IRAK2 PTPRJ LCAT HBEGF IL4 CD40LG TREM1 ITGA4 BCL3 GPR32 CDK2AP1 GMNN RAC2 PLAT PRL TNC ATP7A COCH TYROBP CSF2RB ESR1 SCAP SERPINC1 NHERF1 IRF3 ITGA2 DPP4 H3C14 PRKD1 NR2E3 AGT NUCB2 LPAR2 CCL21 PLA2G1B FOSL1 LTBP4 EIF3E IRAK1 TRAF1 CTSC DAXX TSC22D1 GADD45A MED21 PARP1 PRTN3 GPC1 ZNF300 TPST1 ATN1 SYVN1 HOXB5 COP1 KCNJ9 FAM3B SOCS3 MAP3K20 VPS25 TRG DCN TLR1 TERT ARHGDIG PRKCI PRKAA1 OTX1 ERG CDKN2A IL11 CCL15 STAT1 HS6ST2 CD36 RANBP9 CD40 EZH2 MITF PPP2CA IL6R CSK MAFB VTN BAG1 ATP7B BUD23 GHSR TRPV4 PKM ESRRG IL36B TSC22D3 MAPK13 NKX3-1 MYC TWIST2 FASN SHANK3 CALCA BMPR2 PELI3 FGF19 MAFF CSNK2B ETV3 GNA14 LIF PLCL2 RLIM SETDB1 TLR8 HEY1 GDF10 ELP1 SIGLEC7 SELP PPARG TRPA1 ACVRL1 C1QA TFAM IL1RN ACSL5 CDC45 MYCN TLR5 AQP11 F7 CCN2 ITIH4 PAX4 EPHB1 CD86 MAP3K14 PIP5K1B ARNT2 CGA PRKCD CAMK4 SEL1L TFF1 WNT7B EIF2AK2 TMEM184A SFTPA1 MAP2K4 NR5A1 CD38 MUC2 SKI HSF1 STRAP LTA SPON2 ADAM12 S1PR2 EFNA2 DHX9 CLCN5 PTGES CNTF TGFBR2 HBP1 PLAU MAPK8 CYP19A1 CCL11 SREBF1 PTK2 FOXJ1 MEF2D TP53 NOS3 LYN EPHB4 ADA ETV6 RBCK1 ADORA3 NRAS TXN ILF3 EPO PROS1 HRAS CRY1 TSLP IL37 PSEN1 JAK1 LGALS3 PGF FOSL2 DICER1 SEMA7A TFE3 NRG1 CYB5R4 PDGFB INSIG2 IFNGR1 ID2 WWP2 ACP1 ITGA6 RXRA DRAP1 IRF4 RPS6KA5 TAF4B IL17A ELAVL1 CSF1 TNFAIP8 ENO1 STAT6 ID3 RAF1 TLR4 TNS4 NFKBIE CCN6 TLR3 PAX7 NOX4 ACKR1 IL6ST EIF2AK1 NLRP3 DES RHOC CTSK AKT1 SRA1 NOTCH1 BSCL2 PRKCE TRPV1 CCL1 FBXO32 SST ZEB1 AGER LPAR3 ZGPAT CTSE RBPJ HPSE PTGER2 RETNLB OGA CCN1 BAG4 LPA PLAG1 SP3 IFNLR1 RPS11 CFLAR MMP8 DYNLRB1 IRX5 IL36G AVP ZNF382 EGR1 MED1 AHI1 FCGR2A PDGFC ZBTB17 MYOCD CTNNB1 CBX4 RNASEH2A AKT2 SUMO2 VAV2 RHO CHUK BMP15 ECSIT

Column: iovs-62-4-1_s006.xlsx-Overlap_DEG-Gene_ID
Caption: ontology–based enrichment analyis of the differentially expressed RPE-EMT associated genes (Datasets S04, S05, and **S06**)  Supplement 6
Genes (738): FOSL2 XBP1 ABCB5 CDCP1 RIN3 LHFPL6 RGR GDI1 TMEM117 TMEM43 PHF19 AMOT CADM2 ZC3H12B PRICKLE1 RAP1GAP2 AHNAK2 CTTNBP2 ACSL4 MAF NIPAL4 BAG4 FMO2 SOX4 MYL12A P2RY6 IRAK2 COL9A1 CDC20B ITGA3 GALNT2 MCM2 NMRK2 SOX11 TENM4 PANK1 PTK7 NRIP3 SSH1 PARD6B ETV4 SMOC2 PTP4A3 GNB3 RSPO3 TP53BP2 FRZB PCDH7 INPP4B RUNX1T1 TRPV4 IGF2R ACOT9 GALNT9 SCIN DLG2 CA12 MTCL1 DUSP1 SOX6 IFIT1 IGF2BP2 SEMA3A MAPRE1 PHLDA2 FXYD5 INTU NAV2 KIF21A JCAD HNRNPAB MYO5C IGDCC4 PLP2 SLC16A4 FAM13A POU2F2 ABCC3 ARHGAP11A PFKP PXN NR2E1 ACAT2 BCL3 ZNF331 PPP1R9A ST3GAL1 PIP5K1B PIK3CD RNF44 TF DTNA PGCKA1 CITED4 TMEM98 TNFAIP3 SLC6A13 NAV1 CEBPG KANK4 KRT19 TMT1A VASP FAM161A ATF4 PRUNE2 JHY NCAM2 SH3BP5L EDNRB ENO1 FLII GDPD5 GHR SMTN HMGN2 SCN2A SMAGP SPOCK1 CNTN1 LAYN SAV1 PRPH BPGM ARSJ ANKLE2 SH3PXD2A ERGIC1 ADGRL3 NANOS1 LRRC15 PTGES RAPH1 HK1 EPHB1 NTM LPCAT2 IL4R IL32 TMEM255A BMP1 MAB21L1 PEG3 OTX2 TRAF1 EGR2 ANXA1 CTSB CCDC24 NLGN1 ALDH5A1 UNC5D SEC14L2 FGFR2 SLC4A7 SYDE2 HBEGF FLRT1 MTHFD1L TXN UPP1 TIPE3 SESN3 SH3BP5 CLDN4 CNNM2 CXCL12 PLCH1 ITGB8 JAG1 LMCD1 FILIP1 SCN2B FABP5 S100A16 OR51E2 CAB39L SGK3 WLS TEX2 WNT2B FOSB ANGPT2 SRC TNFAIP1 EPHX1 FST GART NCR3LG1 SYNPO2 MEST TNFAIP2 MATN2 LTBP1 PHYHIPL ADA TACC2 BUD31 ITGB3 PXMP4 ATP2B2 RIPK4 TANC1 PPP1R14B VDR ATP1B2 DBN1 AKAP12 DYNC1H1 CCM2 SLC35D3 TOMM34 GLIS3 CHST11 BYSL UCP2 LIF LAMA3 RAB11FIP5 FNDC3B CLTRN DAXX PSMD2 GALNT14 MAP1B S1PR3 PPARD F3 NWD1 PCDH18 APEX2 NRP2 MAMLD1 OCIAD2 GSE1 PLK3 EFHC1 ITPR2 MAP2K1 EXPH5 SLC7A8 EXT2 COBL CFH GPRC5A LRAT TIMP1 MAP3K4 SETMAR FURIN FREM2 SLC9A7 RELCH NID1 ALDH1A1 SH2B3 NRCAM STOX1 LRRN1 ADAMTS1 PDLIM7 MICAL2 F2RL1 SPRY4 PRKCQ ANGPTL7 ID2 CA11 SLC35F2 LUZP1 BEGAIN ASB13 SEMA4B MCF2L PTPN13 CRMP1 PRDM16 GXYLT2 MVP MCM7 ARHGAP20 PBX1 KDM6B PLEKHO1 ARPC1B TAGLN2 GLS2 DHFR SERPINE1 PTGS2 PLEKHA2 TM6SF1 ADAMTS9 PLSCR4 ADGRG1 OAF CEP70 PLXNA2 LAMC1 CADPS2 TJP3 RPRM EGFR NDRG4 ARHGAP28 ALKAL2 CXCL8 CCL20 FAM171B GNG11 BCO1 BCL11A EFNB1 TMSB10 ADGRG2 VAV2 YARS1 NOG PRTG TPBG VAT1L PRELP GALE EPHA2 HSD17B2 MSN CIPC SDC4 STK24 OSBPL1A COL3A1 SOX3 PPP3CC SMIM43 CDS1 NR2F2 FAM124A TPD52L1 DGKA MAP2K6 PTPRD EYA2 SIK1 CPEB3 ZC2HC1A REEP1 IL1B COBLL1 DCN CTSC CDK1 SPON2 DCT PLD5 SERPINE3 PDE8A RGL1 CRX DSP TNFSF9 IER2 FOXK1 LIG3 HKDC1 SEMA4A GPR161 ESM1 SLC60A1 KAT6B SLC43A3 EIF4EBP1 NCKAP5 MYRIP TMC5 ATP1B1 EZR XRCC4 STC1 FXYD6 SLFN5 TMEM132D ARHGEF2 PHC2 LDLR RELT SHANK2 APCDD1L PIM1 LCP1 ASIC2 FOXC1 CNTN3 NIBAN2 AHCYL2 RNF150 TUBB2B HIVEP2 FOXP2 AP3M2 BDKRB2 PKIA HUNK GNGT1 ECE1 SOSTDC1 GTPBP2 GPCPD1 LIMK2 MME CDKN1C KCNG1 BEST1 SPHK1 PRKD2 FGF1 HMGA1 ENPP5 IGFBP5 GM2A PTPRZ1 CSRNP3 ADAM19 RASL10B GALNT18 EMILIN3 SLC16A14 IL11 SYNM MYLIP ATP9A MRPL37 ZEB1 EPDR1 RUNX1 CGNL1 SLC40A1 CADM1 NTRK2 HMGA2 WNT5B CCDC148 EFNA5 IRF1 NAP1L3 COMMD6 ADAMTSL3 VPS37B PFN1 GAL ITGA5 TNFRSF10D G6PD RGS20 SLC1A5 CSRP1 SFRP5 ELK3 FDPS EIF4A1 LMOD1 SDC1 HMGN3 GCSAM KCND2 TSPAN1 FGF13 GREM1 FHOD1 KCNN4 ALDH1B1 AATF NGEF MYC GPNMB BHLHE40 FBP2 VEPH1 FMNL3 PLAUR PER3 PPP1R14C CYP26B1 HORMAD2 PCDH1 IL6 SLC35C1 KCNJ3 ITPRIP ITIH5 ERMP1 SLC25A37 FYB2 LAMC2 PHLDA3 MEX3D SPNS2 TMEM116 GADD45B NDUFC1 TSHZ2 SLC39A12 AFF1 ME1 ATG16L1 C3orf52 ANK3 TPST2 CSRNP1 SPOCD1 ADAMTS13 DNAH7 LRRC32 SORT1 MANSC1 SQOR TRIO TMEM14A PARM1 ZSWIM6 MEDAG STX17 TYR TUBA1B MYO9B EHD4 PPM1H TMEM37 HAS1 CRISPLD1 CLCF1 PFKFB2 CSPG5 RLBP1 DZIP3 RASGRP3 ACHE CDC42EP3 NFKB2 ZNF503 DENND3 PLCB4 STON1 MYH9 PDGFB FLVCR2 EHD2 PDLIM4 KLF7 METTL23 EPHB2 CRLF1 NQO1 EPHX2 TUBA1C ST6GALNAC2 LYNX1 LPIN1 RAN PEDS1 ACLY PLAU TBC1D10A UBASH3B BMP7 CA2 RPE65 CD302 CIMAP3 ATP1A1 FBN2 CMTM7 NT5E NEDD4L PALD1 ENTREP2 HYOU1 CLCN4 VEGFA MEIS2 DDIT4 CUBN IRAK1 SMARCA2 POMGNT1 TRPM1 CDO1 MITF TMEM164 STK10 STXBP1 ILF2 LTBP2 VASH2 CFI NES IGF2BP1 SETDB2 PPP1R18 SLC4A5 PGM5 CCDC80 UQCRB ANOS1 RHOA STEAP3 ABTB2 SMURF1 SLC4A4 LHX2 SGK1 DACH1 STARD13 KLHDC2 FNIP2 PACC1 FLRT3 PTTG1IP CCDC121 CACNA2D4 PANX1 SLCO4A1 AQP1 LRRTM2 PPARGC1A SYT17 TET3 MAPKAPK2 PALLD SYT10 HSPA1A ICA1L MACF1 ATG7 NCCRP1 TTC9 SMAD7 LONRF2 PIK3R1 VCAN EGR3 ITGA2 PNP CLIC1 FKBP1A TUBB6 ATF3 ANXA2 ENPP2 FOXC2 SLC22A8 NFKB1 KLC2 ERMN ADGRA3 TMEM38A TYMP ST3GAL5 TIAM1 EPHA4 S100A11 CPNE5 LRATD1 NELL2 SLC30A10 LRP2 TNFRSF10B PPFIBP2 EHD1 LIMCH1 SULT1C2 GPR146 RHOC DUSP6 CFAP70 COX6C PVR KCNJ13 SYNE2 KANK2 RAB3B SEMA6D DNER PROCR SLC23A2 ILK PLCE1 IRS1 WDR17 SERPINB8 ARAP3 ARHGEF37 FBLIM1 TGFB1 C11orf96 MAP7 LRRC1 IQSEC3 PCDH17 DLC1 GYG2 CAMLG CREB3L1 ACTN1 CCL2 SLC39A14 NUP210 NMNAT2 ADAMTS5 SACK1G DBP SORL1 MTUS1 TRPM3 SPAG6 FAM149A HERPUD1 WDSUB1 SOX7 HLF WNT5A FAXDC2 LRRC8A PCLO MNS1 FSTL3 FLNB MMP1 MAFF MYH11 ABTB3 B3GNT5 MLX PAQR4 SLC7A1 DGKI TUBA4A DUSP2 ZNF106

Column: iovs-62-4-1_s010.xlsx-Upstreme_regulators_Diss_12hr-2000-2017_QIAGEN_All_rights_reserved
Caption: without enzymatic treatment, also showed differential expression of multiple EMT-associated factors and RPE-specific factors (**Supplementary Figs. S6**)  Supplement 10
Genes (1183): CLOCK ADORA2A CAT LMNB1 E2F3 PLG EIF4G2 FOXK2 MET RPS11 CTNNAL1 MAP3K7 PDGFD CAPN3 F10 NASP MST1R PLAU SALL2 RETNLB HOXB4 WRN MITF COPS5 EZR NAMPT RABL6 IL2RA DGCR8 WNT1 FASLG NOTCH1 IFNGR1 PLSCR1 RNF17 TNFSF9 WT1 STRAP UHRF2 PLEC POLR2A TGFBR2 ENG AHR SLC29A1 STIM1 DIAPH1 RPL15 KMT2D GFRA2 CHADL CLCN3 GDF2 LCN2 HOXD10 PRNP ATAD2 IL1RN E2F2 BSG KRT14 DNAJB4 SMAD3 STUB1 PPP5C MYOC GNA12 HGF ATP7B FRMD6 CTH PLAUR PIN1 RGS2 RPS6KA3 PTN TREM1 GAST PRKCB PCYT1A ECSIT STK16 TWIST1 GPER1 PNKD MIF DTX1 PLCE1 BMPR1B AMBN CXCR4 SMARCB1 SELP MTOR PCM1 FBXO25 ATF4 CCND3 SRA1 UBR5 FAS TFRC PROK1 KDM5B PRKCE INHBB RBM14 ITGB8 PGR DPP4 CDH1 AREG ITGA5 TPM1 CDKN2A PPARG GRPR CIP2A PDPK1 IL22 MMP14 IL5 SGK1 PTEN JUN HSF2 MAFF EEF2K EFNA2 ADRB3 LGR4 LRP6 HRAS CFLAR CSF1R IL3 CNBP CDH4 SFRP4 TCF20 E2F6 GRM5 NCKAP1L TP73 DACH1 DCAF1 ACSL5 BOP1 MTPN KNG1 HDAC4 NOD1 NSD2 TLR4 NR3C1 IL4 EFNA1 PKP2 JUND E2F1 GNL3L MAPK3 FGF3 GPX4 NFKB1 ASH1L FOXC2 IL17RA F2R PRKCD IL2RB ACKR3 HTR6 SDF4 ATM MAPK8 LGALS3 PTHLH EHMT2 TLR2 RPS6KB1 CFTR CEBPD ITGB3 STAT4 TLE1 FSTL3 DDIT3 H1-3 IGF1R NME1 PURA KRIT1 DUSP1 NOTCH3 CREB3 APP AFP PARP2 S1PR3 SERTAD1 DUSP5 KLHL2 HES6 EMD HOXA5 ERBB2 IGF1 SRC PLD2 BRCA1 NF1 ASS1 MAP2K7 RHOA PRKCZ PELP1 CCND2 OTX2 CAMK4 RELA GNL2 ZBTB17 KRAS TNKS NRAS C1QL1 FBXO32 COPS8 TFF2 FOLR1 BMAL1 SOX3 ERN1 B4GALNT1 PLAG1 CCL3 TFAP2C KDM4C PLA2G4A KCNIP3 RNF4 GDF15 TET1 NPPB TNFSF10 PAF1 F2 ZFYVE16 WNT3A FOXL2 SP4 GJA1 PENK MEMO1 POMC EDN3 MPZ NMB GPC1 UBE2D3 CCN4 YY2 HLX RRP1B RPRD1B F2RL1 THY1 CDK2AP1 EFNA4 SOX11 ACVR1C NUMBL DACT3 SMARCE1 SUMO3 CCN1 XPA PLCG1 PSMD14 AP2A2 CHRM3 CD36 PTPN2 IL7 RUVBL1 AGTR1 MPL FH NEUROG1 MEIS1 CSF2 MUC4 MYH9 EPO ZNF300 TRAF2 BMP6 TAL1 FGF8 PLA2G2A CD24 AKT1 CTNNB1 F7 TOR2A BMPR2 MDM2 SLC16A2 PLAT ING1 EP300 CTBP1 EIF2AK4 ELK3 CBR1 FLI1 NTRK2 AR CDKN1A MMP2 SP1 MCL1 SRSF3 TNC CCNT1 PNPT1 KLF8 EDNRA DRD2 BLNK ARNT DSP ATN1 MEF2A IL18RAP SELL FAM3B TSC22D1 CHEK1 MAP2K6 ADRA1D ZBTB49 ESR1 POU5F1 YWHAE FLT1 MMP9 PRKD1 USF2 SUB1 BLVRA NGF EN2 EEF1A1 SND1 GPC3 CAMK2N2 GSK3B TGFB3 PRKAA2 KLF3 BRD7 PSG1 DNAJA3 CYSLTR2 S1PR2 CYP19A1 RBCK1 PPP1CC SPDEF PTGS2 CD160 TAB1 ANGPT2 AZGP1 PAXIP1 PPP1R1B IL1R1 S100A12 DCX IL1B GNA15 CXCL12 CCNA2 AVP HUWE1 GATA1 WNT7B TBXT ZBTB33 RUNX1 CDK2 PRKD2 RAD9A HDAC2 PADI2 RNASEL CSNK2A1 ATP1A2 EGR1 VSX2 RHOC IL17F EFNA3 SEMA7A GADD45GIP1 CAV1 DCN RING1 NKX2-3 ANXA2 TFAP4 DDR1 SUZ12 SNCA MAP2K2 FOXO1 FANCD2 BTK PRKCI SFTPA1 MCRS1 SOAT1 ZNF217 ELAVL1 ZFP36L2 EPAS1 CDC42 TRIM28 ID2 NFATC2 YAP1 MAP2K4 CCAR1 SIX3 FN1 PER1 SHC1 NUCB2 CARM1 STAT3 RUNX2 KLF2 TNFRSF12A IPPK CCL11 IL24 RND3 BMP7 INSR CDK5R2 CD28 ATF2 SELPLG MAD1L1 PRLR DYNLL1 RANBP9 TMEM9B ZNF346 ZNF451 MAP3K5 IGFBP7 EIF4E AMFR BMX ATE1 RPS15 SPRY2 NCOA3 SEL1L FBXW7 CITED2 EIF2S1 ARG1 SNAI2 STAT1 EFEMP1 SDCBP ING4 LHX1 IL2RG BTC CBX3 IL17A MAP2K3 ST8SIA4 FOSL1 XBP1 HDAC6 BCL2L12 MEOX2 LYL1 KAT5 CHRM1 GFI1 CCN2 SDHA CINP PLAGL1 JAK3 ITGB1 PSEN1 MLIP JUP KHDRBS1 IKBKG RPS7 GDNF HOXB13 CBX5 SRF CBX4 A2M PRKAA1 HMGA1 MTA1 PRKAG3 PROS1 KLF6 IL19 CCND1 HTT NFIX ARAF JAK2 CKS1B DDX17 GTF2IRD1 EDN1 SERPINB5 GAB2 MYC FGF4 HIF1A SMAD4 SIN3B MAPK10 SYVN1 FGF1 TLR7 NCOR1 ALB NT5E EGF CLCN5 ANGPT1 KMT2A HS6ST1 APBB1 PGF GNG2 UIMC1 RCAN1 YBX1 MED1 CSF2RB RNASEH2B SERPINF1 PLAC8 STK11 TRH GHRH TCF7L1 ICMT SLC25A13 BRAF INHA TJP2 NFE2L1 EGFR PTPN11 HNRNPA2B1 RSPO3 MYD88 TCF4 EOMES TET2 RNF20 PHLPP2 IGFBP2 S100A9 RHOJ PDE3A CYP2C9 COL4A3 GNAQ KL PML IL18 CDC73 RAC1 HDAC1 HOXA10 PDLIM2 NDRG1 ERBB3 MS4A1 STAT6 PTGES3 MCF2L RBM5 OGT TSC1 SP3 EN1 RACGAP1 PSMD10 COL7A1 PNN RNF144B DKK1 ID3 FGF7 SETDB1 E2F5 TRAF6 ABCC8 ZIC2 PTGDS IL15 PTPRJ RAE1 TRIB3 HOXA9 CRIP2 TPSD1 PDCD4 NTRK1 U2AF2 INS SOX9 GCK CERS4 PRTN3 AGR2 RPS18 LCK FTMT CX3CL1 IRF6 NOC2L SST AURKB TPPP2 SREBF1 ETS1 MAPK13 HDGF NHERF1 VTN MAPK8IP1 ADRA1B PDX1 AHNAK PTPN6 PPRC1 KDR SOX1 GH1 PRAME USF1 GNB1 SGPL1 SKP2 RPL23A IPMK ZEB1 VAX2 PHLPP1 TERT PKD1 TXNIP FLT3 FBXO4 THPO OMG PRL BDNF PIK3CA RBL2 SDC4 TSPO NRTN ROCK2 SMARCD3 SPHK1 WASHC1 AIF1 XPO1 SYK SKI RELB BCO1 RBPJ ADAM15 RAP1GAP CST5 FOXP3 ELF3 ST8SIA1 SOD2 SMAD7 HOXB5 PTTG1 ECT2 EGR3 EIF2AK3 PAX3 SHH GRP TSC22D3 MEN1 CTF1 ALOX5 LPAR2 KIT MAPK14 DDX5 MAP3K3 RAB1B SP100 PEBP1 IL1A ETS2 PUF60 TRIM41 FABP5 PROK2 EPHB1 ARRB1 TCF7L2 H2AZ1 LIF PDGFB CCL5 NELFB PTGER1 SLC25A33 CUL1 FKRP MAZ NKX2-1 TOP2A THBS1 IGFBP5 SUMO2 TAF4 IGFBP4 PPP1R13L NLRP12 ROCK1 APC IRF8 FGFR2 SPTAN1 HNF4A AGPS RPL11 SLC5A8 GNA14 SOD1 GADD45A LHX2 HTATIP2 GTF2I RICTOR MECOM TNFSF11 TIMP1 PES1 ANLN SQSTM1 NUPR1 AFAP1L2 ELOA ADCYAP1 CSF3 MYCN TNF NREP MAP1S PRKCA ATF3 VEGFA PCDH11Y MAPK7 OGA RBL1 GNB2 ITGA2 PIAS4 BNIP3L FGFR1 SUPT16H LMNA COL17A1 IL6R PTGES AMH RBM8A GMNN TSC2 HSPA9 KAT2A MYB DYRK1B TNFAIP3 NRG1 TEX11 TSLP DRD1 TAC1 CYBA DDB2 ATF1 PER2 CD14 ITGA3 NANOG S100P CREBBP GNA13 GFAP MUC1 SPP1 MEIS2 GLIS2 TRIM29 BAG1 BMP1 RBMS3 CEBPB EIF2AK2 SRPK1 ADRA1A PIK3R1 DAXX AQP11 ADCY5 NTF3 BMP2 NDP MAPK8IP2 BCL2L1 ADAM12 IL13 MMP3 SPON2 BRD2 PTK2B RETSAT IRS1 TRPC1 HSPA5 SLIT2 TLR3 HOXC6 TNFRSF1A MAPK12 BRMS1 BTRC VHL HDAC10 UPF2 IGF2 RTKN SLC39A4 PTH SCN1B LPIN1 CHI3L1 CAPN2 SBDS IFNLR1 MADD ABCB4 IL27 LCOR STAMBP ID4 SETD2 NIBAN2 ADAM10 PKM KLF4 RPS12 ENPP2 NCR2 FGF2 CUL4A TFDP1 EZH2 CNTF CXCR1 MAX LPAR1 CNTFR MECP2 CLTC VAV1 EIF3E LEP FGFR4 ACTL6A MUCL1 LCAT ITGA6 TLX1 NAA30 ACVRL1 PRDX1 TCF12 EGLN1 ARHGEF2 NR3C2 RPS6KA4 TFAP2A PRKN S100A8 ENO1 TP63 ABL1 REL MAP3K14 XIAP RAF1 IRAK4 CYP2J2 RUVBL2 RAB7A RPS6KA5 IRS2 ARNT2 DICER1 C5 PTGER2 F3 SIRT6 TNFSF14 TLR5 HDAC9 IL6 APOE SATB1 IFNG ITGAV SP2 NFATC3 NFIB NFKBIA PHF21A CCDC80 VCAN RB1CC1 CREM CAMP CALCR HNF1B CDK4 PLIN5 SMARCA4 CDK9 ATF6 MAPK9 RHOB CTR9 IL11 ACOX1 ZNF106 TRAF7 FADD KLF5 FGF9 NPPA TOB1 CD40LG GPI SPTBN1 NEDD9 SOCS7 RETN BCAR3 CHRM4 RNF187 RTN4 GNRH1 DYRK1A S100A6 SMAD2 MSRA SLC25A4 SLN SOX2 OSM RIGI TGFB1 REV1 IL2 MAP2K1 HBEGF EIF4EBP1 PPM1D ABCB7 EHF RPLP2 TNFSF12 HAO1 MEF2D PIAS2 P4HB PTGFR IKBKB PAX4 TBX2 DLC1 ESR2 IFI16 BTG2 ELF4 TRPV4 GLI1 FOXO3 GPR32 IL17C SNAI1 WNT5A TNFSF13B ILF3 NOS1 FGF19 WNT4 PTAFR PTPRR EPHB6 TXN SHOX TP53 CDKN1B FOXO4 ZMIZ2 NFE2L2 PFKFB3 AXIN1 TPM3 TFE3 IRAK1BP1 TLR9 LPAR3 IFNB1 AKIRIN2 EFNA5 RB1 ERBB4 NCOA2 MAPK1 PIM1 IL11RA FAT1 RNF216 HMOX1 PTPMT1 NHERF2 TOX BICC1 PEA15 CHEK2 HSPG2 NOX4 COL18A1 JUNB TGFB1I1 MAPT RYR2 RPL35A SIM1 NFKB2 PTK2 SNW1 ELK1 RARB BRCA2 HSF1 RECK ERG THOC1 TRADD ELL RAMAC MSC CGGBP1 PPARGC1A SERPIND1 BDKRB2 RPL12 ADCYAP1R1 CDKN3 BCL2 MAP3K8 CDK5R1 DNMT3B MBD3 E2F4 PAX7 BMI1 PRKG1 NGFR NAB2 FZR1 GPX1 CREB1 RAPGEF1 BACH1 PTGS1 ITGB4 RASSF1 MAP2K5 AMER1 SOCS3 RACK1 TF RET ACTN4 PF4 ELK4 MAPK11 FMR1 CDK5 ARRB2 CACNA1C MAP3K1 TANK CLU NAA10 CRP ZFP36 TTC5 LIN28A PTX3 GPD1 EBF1 RASSF5 NPSR1 CHUK MAT2B NRF1 PCGF2 TGFA CEL KLF15 FLOT1 AGT CCN5 FOSB NCF1 ATP8A2 CHD4 INSIG1 INHBA CSF1 TRPV2 TICAM1 ERC1 BTG1 BRD4 LIMA1 HIC1 AATF FOS PPP2R5C TGFB2 NUP107 KITLG COMMD1 CTNNBIP1 SMO HOXD3 IPO9 CDCA7L SELENOS KDM5A FGFR3
